Gene lists read by software from the paper's tables and supplementary files (Rummagene). Names were converted to human gene symbols, whatever the organism studied; row order is not kept.

Genes (16): HJV, ACVR2B, TGFB2, ACVR1, UBC, TGFB3, BMPR1B, BMP7, BMPR1A, BMP2, SPP1, BMP4, TGFB1, BMP6, RUNX2, ACVR2A
Column: SCT3-8-522-s004.docx-0-Genes
Caption: the expression of mRNA transcripts. The primer sequences are listed in Supporting Information Table **S1**  Supplemental Table: Primer sequences for analysis of quantitative PCR  Click here for additional data file

Paper: PMC6525561
